Paper: PMC8806917
Gene lists read by software from the paper's tables and supplementary files (Rummagene). Names were converted to human gene symbols, whatever the organism studied; row order is not kept.

Column: KBIE_12_1935405.nxml--Gene
Caption: 22 overlapping septic upregulated genes were obtained in GSE100159, targeted by miR-223-3p (Figure 3(a), **Table 1**  Overlapping septic gene expression. The table lists the expression information of 22 upregulated target genes in GSE100159 that are associated with sepsisSLC36A1MKNK1ACSL3RAB1AHK2UBR1SEC24DLBRMBOAT2GBP1SP100YOD1HIF1AQKIZDHHC20ALCAMJDP2PGM2SSFA2SLC16A3CUTL1RAB33B
Genes (22): ACSL3, ALCAM, CUX1, GBP1, HIF1A, HK2, ITPRID2, JDP2, LBR, MBOAT2, MKNK1, PGM2, QKI, RAB1A, RAB33B, SEC24D, SLC16A3, SLC36A1, SP100, UBR1, YOD1, ZDHHC20
